Paper: PMC11670210
Source: Rummagene, which extracts columns of genes from supplementary tables. Genes are given as human symbols even where the study used another organism, and not in the table's order.

Column: pnas.2408049121.sapp.pdf-3-Unnamed_0
Genes (13): DUSP1, ACSL3, ACSL1, EGR3, ACSL4, HES1, ACSL5, ARC, NR4A1, ACSL6, NR4A2, SNAI1, CXCL2
